Paper: PMC13655266
Gene lists read by software from the paper's tables and supplementary files (Rummagene). Names were converted to human gene symbols, whatever the organism studied; row order is not kept.

Column: ADVS-9999-e78213-s005.xlsx-Female_Ligand-receptor-Unnamed_3
Genes (108): SEMA5B BMP7 PDGFA SEMA3D SEMA7A WNT5B CADM3 HSPG2 THBS3 NRG4 NECTIN1 TNC CADM1 FN1 LAMC1 NRG1 LAMB1 BMP4 TGFA WNT9B JAG1 LAMA4 CNTN1 NRXN1 FGF2 LAMC3 COL4A1 TNFSF12 EFNA4 SEMA6A DLK1 SEMA6D TGFB2 NEGR1 SEMA4D NECTIN3 PROS1 COL1A1 POSTN TNN SEMA5A LAMB2 COL6A1 COL2A1 ANGPTL2 COL1A2 SEMA4C CDH2 CDH1 COL9A1 DSC2 CSPG4 PTPRM THBS1 COL4A5 COL6A2 SEMA6B LAMA5 VEGFB NCAM2 BMP5 NRG3 CCL2 JAM2 OCLN PTN THBS4 NCAM1 NTF4 CXCL12 GRN WNT5A HBEGF EFNB2 AGRN LAMC2 L1CAM COL4A6 EFNA1 EFNA3 SEMA3F DLL3 INHBA TNR EFNB1 MDK CNTN2 CDH4 PDGFC BDNF PDGFD COL4A2 JAM3 ANGPTL4 LAMA1 NAMPT DLL4 TGFB1 MPZL1 JAG2 SEMA3A EFNA5 TGFB3 BMP6 NTF3 WNT6 EFNB3 F11R

Column: ADVS-9999-e78213-s005.xlsx-Female_Ligand-receptor-Unnamed_4
Genes (67): CDH11 F11R CDH2 NECTIN4 NECTIN1 SDC1 TNFRSF12A EPHB1 FLT1 INSR FGFR1 JAM2 CDH4 CNTN2 PLXNB2 SDC3 FZD3 CD47 EPHA1 NOTCH1 EGFR EPHB4 NTRK2 SORT1 NCAM2 PLXNA2 CXCR4 NEGR1 L1CAM JAM3 ERBB3 NUCLEOLIN DAG1 FZD5 FZD2 FZD6 PLXNA4 CDH1 OCLN PLXNC1 ERBB4 PLXNA1 CADM3 PDGFRA MPZL1 FGFR2 NOTCH3 CADM1 EPHA4 SV2A ACKR1 SDC2 PLXNA3 EPHA7 NLGN1 PLXNB1 EPHB2 DSG2 PTPRM NRCAM FGFR3 EPHB3 NCAM1 TYRO3 PDGFRB NOTCH2 NECTIN3

Column: ADVS-9999-e78213-s005.xlsx-Male_Ligand-receptor-Unnamed_3
Genes (55): JAM3 CDH2 BDNF F11R LAMB2 NAMPT AGRN NCAM1 LAMC3 NECTIN3 WNT5B NCAM2 CADM1 LAMC1 POSTN ANGPTL2 PTN THBS4 L1CAM SEMA4D CADM3 LAMA1 HSPG2 EFNA5 TNFSF12 NTF3 CXCL12 NEGR1 LAMA5 CNTN2 PTPRM VEGFB EFNB1 NECTIN1 NRXN1 MPZL1 OCLN ANGPTL4 NRG4 DLK1 DSC2 LAMB1 SEMA6A NRG3 SEMA5A CDH1 MDK BMP7 THBS3 BMP6 BMP4 HBEGF GRN FN1 TGFA

Column: ADVS-9999-e78213-s005.xlsx-Male_Ligand-receptor-Unnamed_4
Genes (47): TNFRSF12A NCAM1 CD47 NTRK2 FGFR1 CXCR4 EPHB4 F11R INSR DSG2 PLXNA1 SORT1 PTPRM CDH1 DAG1 SV2A FZD3 PLXNA2 EPHB1 JAM3 NLGN1 EPHB2 CADM3 SDC3 PLXNB2 L1CAM NECTIN1 NUCLEOLIN NCAM2 ERBB4 NECTIN3 CADM1 NEGR1 CDH2 SDC2 NOTCH1 CDH11 PLXNB1 CNTN2 OCLN EPHB3 FZD2 PLXNA4 EGFR MPZL1 FLT1 NOTCH3
